Paper: PMC9969974
Source: Rummagene, which extracts columns of genes from supplementary tables. Genes are given as human symbols even where the study used another organism, and not in the table's order.

Column: OMCL2023-1847700.nxml--All_metabolism-related_gene_list
Caption: Reactome databases. Duplicate genes between pathways were removed, and then, 619 genes were identified (**Table 1**)  Metabolism-related genesAKR7LGSTM2SULT1A4UGT2B11AS3MTACSM4CYP21A2UGT1A5UGT1A9UGT1A1UGT1A8UGT1A10UGT1A3GSTA1ACY1GSTA2UGT1A7UGT1A4CYP2A6SULT1A3FDX2UGT2A2GSTT1PDK4PDK2MPC1CSIDH3GPDK3SDHAL2HGDHPDPRFHSLC16A8ACO2IDH3BOGDHPDHXPPARDNNTSDHBDLSTSUCLA2SLC16A3MPC2SDHCADHFE1PDK1SLC16A1SUCLG1PDP1IDH3ABSGSUCLG2PDP2FAHD1D2HGDHIDH2SDHDVDAC1
Genes (69): ALDH7A1, GPI, PGM2, ADH5, PKM, ADH1B, PGAM2, HK2, ALDH3A2, ME3, ADH4, AKR1A1, LDHAL6B, FBP1, PCK2, LDHB, ADH7, ACSS1, LDHA, HAGH, PDHA1, G6PC2, ALDH3A1, PGK1, ALDH3B1, ALDH9A1, ALDH2, DLAT, BPGM, GCK, PFKL, PDHB, ALDH1B1, ALDOC, ACAT2, PGAM4, PGAM1, ACSS2, ENO2, PCK1, DLD, ACAT1, TPI1, ALDH3B2, ALDOA, FBP2, PKLR, G6PC1, ENO1, LDHD, PGK2, ADH1A, GRHPR, ALDH1A3, LDHC, PFKM, HAGHL, ENO3, ADH6, HK1, GALM, HK3, PGM1, GAPDH, PFKP, ADH1C, LDHAL6A, PDHA2, ALDOB

Column: OMCL2023-1847700.nxml--Unnamed_1
Genes (70): PC, ECI2, PECR, ACOT1, ACADL, HADH, YOD1, HADHB, ACADM, CD44, CYP4A22, ACSL6, ACOX1, GCDH, ACADS, CYP4A11, ACACA, HACD2, TECR, B4GALT7, ELOVL6, ACOT4, CPT2, ACAA1, HSD17B12, ACADSB, ACOT2, NUP160, HACD1, CHPF2, SCD5, CPT1A, AKR1B1, EHHADH, HS3ST1, IDS, HADHA, MDH1, ACSL1, ACAA2, ACYP1, ACOX3, ME2, DERA, SCD, MDH2, ACYP2, ELOVL5, BAAT, ECI1, ACOT7, SLC25A13, ACOT12, CPT1B, FADS1, ACSL3, ACSL4, GLO1, CPT1C, MAN2B2, FADS2, ECHS1, XYLT2, ACSL5, ST3GAL1, DCN, ME1, ACADVL, ACACB, ELOVL2

Column: OMCL2023-1847700.nxml--Unnamed_2
Genes (70): NUP88, GPC4, GYG2, SLC25A1, OGN, GCKR, B3GAT1, GALK1, SLC9A1, PRPS2, VCAN, B3GAT2, CEMIP, SLC25A11, PYGL, PPP2CA, HAS3, PYGM, XYLT1, ARSB, PPP2R5D, NUP188, ST3GAL6, GALE, GNPDA1, EPM2A, HYAL2, NDST1, GPC1, SLC25A12, TPR, NUP133, NAGLU, NUP155, AAAS, SLC2A1, GAPDHS, NDC1, NUP107, NUP37, SEH1L, PPP2R1A, NUP50, HEXB, PHKB, HMMR, GBE1, PRKACA, PHKA1, MAN2B1, DSE, CSPG5, ST3GAL4, PYGB, MANBA, UST, SDC1, PHKA2, RAE1, GYS1, HAS1, GYS2, NUP98, B4GALT1, NUP93, PFKFB4, PPP2CB, XYLB, HYAL1, ABCC5

Column: OMCL2023-1847700.nxml--Unnamed_3
Genes (69): HS6ST1, HSPG2, CHST5, FMOD, RANBP2, B4GALT6, B4GALT2, CHSY1, G6PC3, FUT5, SLC37A2, NUP54, OMD, GNS, CHST3, PRPS1, STAB2, PGD, B4GALT4, NUP214, SORD, NCAN, EXT2, LYVE1, CSGALNACT1, GOT1, CHPF, PPP1R3C, CHST9, B3GAT3, SLC35D2, GOT2, ST3GAL3, TKFC, UBC, IDUA, SLC26A2, NUP85, NUP210, NUP205, NUP42, HS3ST3A1, GALNS, CHST7, HS3ST2, PRKACB, KERA, NUP43, LUM, RPS27A, FUT6, RPIA, PFKFB2, NUP58, SLC35B3, HS2ST1, NUP153, SLC26A1, SDC4, KHK, GPC3, MAN2C1, GLCE, NDST4, CHST12, PPP2R1B, BCAN, HS3ST3B1, PAPSS1

Column: OMCL2023-1847700.nxml--Unnamed_4
Genes (70): PHKG2, CSGALNACT2, TALDO1, DSEL, B3GALT6, ADPGK, CHST13, FUT1, CHST14, GYG1, LALBA, SLC35B2, PGM2L1, TKT, ST3GAL2, FUT3, HPSE, CRYL1, B4GALT3, B4GALNT2, CHST2, B3GNT3, CHST11, GLB1L, SDC2, G6PD, HS6ST2, GAA, HGSNAT, B3GALT1, GLB1, PRKACG, CHST1, B3GALT2, PHKG1, FUT2, GNPDA2, NUP35, SDC3, ACAN, SLC37A1, HS3ST6, B3GNT4, UGP2, GLYCTK, RBKS, ALDH1A1, B4GALT5, PFKFB1, CHST15, HPSE2, B4GAT1, SGSH, PFKFB3, B3GNT7, GPC5, FUT9, DCXR, CSPG4, AGL, B3GNT2, HAS2, NDST3, SEC13, GUSB, UBB, NDST2, FUT7, ST6GALNAC6, POFUT3

Column: OMCL2023-1847700.nxml--Unnamed_5
Genes (70): COMT, AKR7A2, CYP2W1, RPE, PGP, CHST6, POM121, GGCT, ACSM2B, SLC25A10, CYP51A1, FMO2, FMO1, RPEL1, GALT, GPC6, GCLM, DPEP1, GCLC, MGST1, UBA52, NR1H4, B3GALT5, CYP26B1, POM121C, AOC1, PTGS1, GGT1, CHSY3, PRPS1L1, FMO3, HSP90AB1, PRELP, NCOA1, MGST2, GPC2, GGT5, MAOB, HS3ST4, GSTO2, FUT4, SULT2B1, HS3ST5, BGN, TBXAS1, SLC37A4, NUP62, RHCE, CYP24A1, SMOX, POFUT4, AHRR, CYP26A1, PAPSS2, HEXA, B3GALT4, EXT1, SHPK, NHLRC1, CHP1, HYAL3, RHD, GSTT2, MAT2B, CYP46A1, GSTP1, AGRN, CALM1, CYP3A43, HS6ST3

Column: OMCL2023-1847700.nxml--Unnamed_6
Genes (69): CYB5B, GSTZ1, AIP, GSTM5, CYP4B1, UGT3A1, CYP1A2, TPMT, CYP19A1, NCOA2, NQO2, PTGES3, PAOX, PTGIS, CYP27B1, MTR, CNDP2, DPEP3, GSTO1, GSTM3, SULT2A1, CYP2J2, SULT6B1, PODXL2, AHR, UGT2B28, CYP2C18, CYP2C9, ACY3, UGT2B10, CYP2D6, CYP27A1, CYP1A1, SLC35D1, AHCY, CYP4V2, EPHX1, CYP39A1, ARNT, ABHD10, AOC2, SULT4A1, BPNT2, CYP2E1, GSTT2B, AADAC, UGT2A3, GSS, POMC, CYP3A5, POR, ABHD14B, CHAC2, FDX1, UGDH, CYB5R3, CYP1B1, ESD, GGT7, CYP11A1, MGST3, TPST2, CHAC1, GSTM1, MTRR, SULT1E1, CYP2C8, BPHL, AOC3

Column: OMCL2023-1847700.nxml--Unnamed_7
Genes (69): GSTA4, ACSM1, UGT2B7, MAOA, MAT1A, GSTK1, CYP4F8, SULT1C2, CYP2S1, CYP4F3, CYP2R1, DPEP2, GLYATL3, CYP2A13, GSTM4, CYP7A1, CYP3A7, CYP3A4, GSTA3, CYP2U1, UGT3A2, SULT1B1, CYP8B1, CYP11B2, TRMT112, CYP7B1, SULT1A2, OPLAH, NNMT, SULT1C4, CBR3, TPST1, GLYATL1, ACSM5, CES1, ACSM2A, CYP2F1, BPNT1, CYP4F11, UGT2B17, CES3, CYP2B6, CMBL, CYP4F2, UGT2A1, CYP2C19, AKR7A3, GSTA5, GGT6, MAT2A, FDXR, ARNT2, RXRA, CYP4F22, CYP11B1, HPGDS, GLYAT, HEMK2, GLYATL2, UGT2B15, CYP2A7, UGT1A6, NAT2, SULT1A1, CES2, UGT2B4, CYP26C1, CYP4F12, NAT1

Column: OMCL2023-1847700.nxml--Unnamed_8
Genes (60): GSTA2, VDAC1, UGT1A7, SUCLA2, UGT1A4, PDP2, SDHC, SUCLG2, IDH3B, PDHX, ACO2, AS3MT, MPC2, ACY1, PPARD, UGT1A10, UGT2A2, UGT1A3, IDH3A, NNT, PDPR, PDP1, UGT2B11, CS, FAHD1, ACSM4, SDHA, UGT1A9, CYP2A6, FH, SLC16A8, PDK2, PDK1, SLC16A3, OGDH, SDHB, SULT1A4, GSTT1, FDX2, L2HGDH, CYP21A2, UGT1A1, SULT1A3, BSG, UGT1A5, PDK4, IDH2, GSTA1, PDK3, UGT1A8, AKR7L, D2HGDH, IDH3G, MPC1, ADHFE1, SLC16A1, DLST, GSTM2, SDHD, SUCLG1
